Paper: PMC12062125
Source: Rummagene, which extracts columns of genes from supplementary tables. Genes are given as human symbols even where the study used another organism, and not in the table's order.

Column: fonc-15-1564375.nxml-Table_2-Gene
Genes (271): ACAN, ACTB, ADAM10, ADAM12, ADAMTS12, ADAMTS14, ADAMTS2, ADAMTS4, ADAMTS7, ADGRA2, ADI1, AEBP1, AGA, ALPK2, ANGPTL2, ANTXR1, ARHGAP31, ARHGEF17, ARSI, ATP10A, AXL, BASP1, BCAR1, BCL6B, BGN, BICC1, BMP1, BMP8A, BNC2, C1QBP, C1QTNF5, C1QTNF6, C1R, C1S, C5AR1, CALU, CAV1, CCDC8, CCIN, CCL7, CD248, CD276, CD9, CDK14, CERCAM, CHST11, CHST15, CHST3, CHSY1, CHSY3, CILP, CILP2, CLDN1, CLEC11A, CLIC4, CLMP, CMTM3, CNPY4, COL10A1, COL11A1, COL12A1, COL18A1, COL1A1, COL1A2, COL24A1, COL3A1, COL4A2, COL5A1, COL5A2, COL5A3, COL6A1, COL6A2, COL6A3, COL8A1, COL8A2, COLEC12, COPZ2, CPXM1, CSGALNACT2, CTHRC1, CTSK, CYP7B1, DCBLD1, DCN, DKK3, DLL1, DSEL, EFEMP2, EFS, EHD2, ELK3, EMILIN1, EMP3, ENG, ENTPD1, ETS1, EVC, EVC2, F12, FAM20C, FBLN2, FBN1, FBXL7, FGFR2, FGFR4, FIBIN, FKBP7, FRMD6, FSTL1, FURIN, FZD1, GAS1, GAS7, GDF6, GFPT2, GGCT, GGT5, GJA1, GLI2, GLI3, GLIS2, GLT8D2, GMDS, GNAI2, GNB4, GOLGB1, GORASP2, GPC6, GPR176, GPR68, GREM1, HHIPL1, HIC1, HLX, HS3ST3B1, HSPA12B, HSPA2, HSPG2, HTRA1, IKBIP, IL1R1, INHBA, ISLR, ITGA11, ITGA5, ITGAV, ITGB1, ITPRIP, KCND2, KCNE4, KISS1, LAMA4, LBH, LGALS1, LIMK1, LOX, LOXL1, LOXL2, LOXL3, LRP1, LRRC15, LUM, LZTS1, MAF, MAFB, MAP1A, MAP7D1, MCC, MFGE8, MITF, MMP13, MMP16, MMP19, MMP2, MMP3, MRAS, MRC2, MSC, MSN, MXRA5, MXRA8, MYO5A, NID2, NOTCH3, NPR1, NRP1, NRP2, NTM, NUAK1, OLFML1, OLFML2B, P3H1, P4HA3, PCDH7, PCDHGA12, PCOLCE, PDGFB, PDGFC, PDGFRB, PDLIM2, PDPN, PKD2, PLXDC1, PLXDC2, PODNL1, POSTN, PPFIA2, PPP1R18, PRR16, PRRX1, PTGIR, PXDN, QKI, RAB31, RAB34, RAI14, RCN3, RDX, RFX8, SCARF2, SDC1, SDC2, SDK1, SERPINF1, SERPINH1, SGCD, SGIP1, SH3PXD2B, SLC2A3, SLC39A13, SNAI2, SPARC, SPOCK1, SPOCK3, SPON2, SPSB1, SRGAP2, SSC5D, ST6GALNAC5, SULF1, SYDE1, TCF4, TENM4, TGOLN2, THBD, THBS2, THY1, TIMP1, TIMP2, TIMP3, TIMP4, TMEM26, TNFAIP6, TSHZ3, TSPAN12, TSPAN4, TWIST2, UBASH3B, UBE2QL1, UBE4A, UBE4B, UBTD1, VASN, VCAN, VIM, VPS35, VSTM4, ZEB2, ZNF469, ZNF521, ZNF532
